Paper: PMC4190101 (part 1 of 4)
Gene lists read by software from the paper's tables and supplementary files (Rummagene). Names were converted to human gene symbols, whatever the organism studied; row order is not kept.

Column: pone.0108818.s003.xls-RS-PL-Gene
Caption: robust signatures produced by RS-PL, for neuroblastoma, lung adenocarcinoma, and breast cancer, respectively (see **Tables S2**)  Lists of chosen features and their selection probability (neuroblastoma). (XLS)  Click here for additional data file
Genes (391): A2M, ABCA10, ABCA12, ABCA6, ABCA8, ABI3BP, ABLIM1, ABLIM3, ACTG2, ADCY2, ADCY8, ADCYAP1, ADH1A, ADH1B, ADRB2, AHR, AK5, AKR1C2, ALCAM, ALDH1A1, ALDOC, AMIGO2, AMPH, ANKFN1, ANTXR2, AOAH, APOD, ARFGEF3, ARHGAP11A, ARHGAP15, ARHGAP36, ASPM, ATP2B3, ATP2B4, ATP8A2, B3GNT5, BCL6, BEND4, BIRC3, BRINP3, BUB1B, C14orf39, C1S, C3, C7, CA10, CACNA1D, CACNA2D3, CACNG3, CALB1, CAMK2A, CAPS2, CCBE1, CCDC7, CCL19, CCNB2, CD163L1, CD1E, CD22, CD38, CD3E, CD48, CD52, CD69, CD96, CDC45, CDCA2, CDH10, CDH12, CDH18, CDH19, CDH6, CDH7, CDK1, CDKN3, CDT1, CELF2, CENPE, CENPF, CENPU, CHD5, CHEK1, CHRDL1, CLMP, CMBL, CNR1, CNTN1, CNTNAP2, COL11A1, COL3A1, COLEC12, CPNE4, CPNE7, CPNE8, CRABP1, CREB5, CSF1, CTSH, CYB561, CYP1B1, DCN, DENND2D, DGKB, DIRAS2, DIRAS3, DLC1, DLG2, DLGAP5, DLK1, DNAJA4, DNAJC5G, DNER, DRD2, DSCAM, DSEL, DST, DTL, DUSP4, DYNC1I1, E2F8, EBF1, ECEL1, ECT2, EDIL3, EFEMP1, ELAVL2, ENTPD3, EPB41L3, EPB41L4A, EPHA5, EPHA6, EPHA7, EXO1, EYA4, FABP3, FAM13A, FANCI, FAT4, FAXDC2, FBLN5, FBN1, FCGR3B, FDXACB1, FGD6, FN1, FOLR2, FOXM1, FREM1, FSTL5, FYB1, GABARAPL1, GABRA3, GABRG2, GCGR, GCH1, GFRA3, GNAI1, GRID2, GRIN3A, GSN, GULP1, H2AC12, H2AC4, HBB, HCN1, HECW1, HJURP, HOXC9, HOXD10, HPCAL4, HS3ST5, HS6ST3, HSPB6, HTR1B, HYDIN, IFI44L, IGF2, IGLL5, IGSF10, IL18, IL2RG, IL7, IL7R, INPP4B, INSRR, ISLR2, ITGA8, ITK, JAML, JCHAIN, JHY, JPH1, KCND2, KCNIP4, KCNQ3, KIF11, KIF15, KIF18A, KIF20A, KIF23, KIF4B, KIT, KLRC4-KLRK1, KNDC1, L3MBTL4, LEF1, LGI3, LGR5, LIFR, LIN28B, LMO3, LOX, LRGUK, LRRTM3, LRRTM4, LUM, LY75-CD302, LYVE1, LYZ, MAP7, MATN2, MC4R, MDGA1, MEIS2, MFAP4, MFAP5, MGAT4C, MGST1, MKI67, MND1, MTSS1, MTUS1, MYCN, MYO15A, MYOT, NALCN, NAV3, NBAS, NCAM2, NCAN, NCAPG, NCAPH, NCKAP1L, NDST3, NEBL, NECTIN3, NEGR1, NETO1, NOS1, NRCAM, NT5DC3, NTRK1, NTRK2, NXPH1, OAS2, OGN, OSBPL3, P2RY13, PACRG, PAPPA, PCDH20, PCLAF, PCOLCE, PCSK2, PDE11A, PDE1C, PDE4DIP, PDGFRA, PDK4, PGM2L1, PHGDH, PKHD1, PKIB, PLA2G2A, PLA2R1, PLCD4, PLK1, PLK4, PLXNA4, PLXNC1, PMP22, POF1B, POLQ, POSTN, POU4F2, PPEF1, PPP2R2B, PRDM8, PRICKLE2, PRKCB, PRPH, PRSS12, PRUNE2, PTCHD1, PTGDS, PTGIS, PTN, PTPRC, PTPRH, PTPRM, PTPRZ1, RAB27B, RAB3B, RAB3C, RBFOX1, RCAN3, RET, RGS1, RGS5, RGS7, RGS9, RIMS2, RIPOR2, ROBO1, RORB, RYR2, S100B, SACK1D, SAMD9, SCN11A, SCN2A, SCN7A, SCN9A, SEMA3E, SERPINF1, SERPING1, SFRP1, SFRP2, SFRP4, SGIP1, SGO1, SHC3, SKA3, SLC16A1, SLC18A1, SLC18A2, SLC1A5, SLC24A2, SLC7A2, SLCO1A2, SLCO3A1, SLIT1, SMC4, SNX10, SORBS2, SOX6, SPC24, SPOCK1, SPOCK2, SPOCK3, SPON1, SPTB, ST6GAL2, STEAP2, STRA6, SV2B, SYT13, SYT9, TAFA1, TENT5C, TEX15, TFAP2A, TFAP2B, TGFBR3, THBS1, THBS2, THBS4, TICRR, TLN2, TMEFF2, TMEM255A, TMEM71, TNFAIP3, TNFRSF10B, TNR, TPM2, TPX2, TRPM3, TRPV2, TTC39A, TWIST1, UHRF1, UNC13D, UNC5D, UPP1, VCAN, VPS13C, VSIG4, XRCC2, ZFHX4, ZNF804A

Column: pone.0108818.s003.xls-RS-L-Gene
Genes (793): ABCA12, ABCB1, ABCC8, ABLIM1, ABLIM3, ACHE, ACTG2, ACTL6A, ACTN2, ADAD2, ADAM12, ADAM28, ADAM33, ADAMTS1, ADAMTS9, ADAMTSL1, ADCY1, ADCY2, ADCY8, ADCYAP1, ADGRB3, ADGRF5, ADGRG1, ADGRL4, ADGRV1, ADH1B, ADRB2, AFF2, AIF1L, AK5, AKR1C2, ALCAM, ALDH1A1, ALDH1A3, ALDH1B1, ALDOC, ALK, AMIGO2, AMPH, ANKFN1, ANKRD18A, ANLN, ANO3, ANO4, ANTXR1, ANTXR2, AOAH, APCDD1, ARFGEF3, ARHGAP11A, ARHGAP26, ARHGAP36, ARHGDIG, ARHGEF28, ARID1A, ASCL1, ASH2L, ASPM, ASPN, ATF7IP2, ATOX1, ATP2B3, ATP2B4, ATP8A2, ATRNL1, B3GNT5, BCAT1, BCL11A, BCL6, BEND4, BHLHE40, BIRC6, BMP7, BMPR1B, BNC2, BRINP3, BUB1B, BZW2, C14orf39, C19orf53, C1S, C3, C4B, C6orf89, C7, CA1, CA10, CACNA1C, CACNA1D, CACNA1E, CACNA1G, CACNA2D3, CACNG7, CALB1, CALB2, CALN1, CAMK4, CAPS2, CARTPT, CATSPERT, CBLN2, CCBE1, CCDC34, CCDC68, CCDC7, CCDC80, CCL18, CCL19, CCL21, CCNB2, CCND2, CCSER1, CD163, CD163L1, CD1E, CD27, CD36, CD3D, CD3G, CD48, CD9, CD96, CDC42BPB, CDC45, CDCA2, CDCA7L, CDCA8, CDH1, CDH10, CDH11, CDH12, CDH13, CDH18, CDH19, CDH4, CDH6, CDH7, CDH8, CDK1, CDKN3, CDT1, CELF2, CELF3, CEMIP2, CEND1, CENPE, CENPF, CENPU, CEP95, CFH, CFHR3, CHD5, CHGA, CHI3L1, CHL1, CHODL, CHRM2, CKAP2L, CLDN1, CLMP, CLOCK, CLSTN2, CMBL, CNKSR2, CNN1, CNR1, CNTN1, CNTNAP2, CNTNAP4, CNTNAP5, COBL, COL11A1, COL12A1, COL15A1, COL19A1, COL24A1, COL5A1, COL5A2, COL6A3, COL8A1, COLEC12, COTL1, CP, CPEB1, CPM, CPNE3, CPNE4, CPNE7, CPNE8, CRABP1, CREB5, CREBBP, CSE1L, CSMD2, CTSC, CXCL10, CXCL11, CXCL12, CXCL13, CXCL14, CXCL16, CXCL8, CXCL9, CYB561, CYP1B1, CYP2E1, DACH1, DBH, DCC, DCN, DDC, DDIT4, DDR2, DDX1, DGKB, DGKI, DIRAS2, DIRAS3, DLC1, DLD, DLG2, DLGAP1, DLGAP5, DLK1, DLL3, DLX5, DMD, DNAJB1, DNAJC12, DNAJC5G, DNER, DPP10, DRD2, DSC2, DSCAM, DSEL, DST, DTL, DUSP1, DUSP4, DYNLT3, EBF1, ECEL1, ECT2, EDIL3, EFEMP1, EFS, EGFR, EGLN3, EGR2, ELAPOR1, ELAVL2, ELAVL4, ELOVL5, EML5, ENPP1, EPB41L3, EPB41L4A, EPB41L4B, EPHA5, EPHA6, EPHA7, ERAP2, ERBB4, ETF1, ETV1, ETV5, EXO1, EYA1, EYA4, EYS, F13A1, FABP4, FAM111B, FAM13A, FANCI, FAT4, FAXDC2, FBN1, FBP1, FCGR3B, FDXACB1, FERMT1, FGD4, FGF9, FGFR2, FLNC, FLT1, FMO3, FN1, FOS, FOSB, FOSL2, FSTL5, FZD5, GABRA3, GABRG2, GAL, GASK1B, GCGR, GCNT2, GDPD1, GFPT2, GFRA3, GLG1, GLOD4, GMDS, GNAL, GNAS, GNG11, GPC3, GPC6, GPM6B, GPNMB, GRB10, GREB1L, GREM1, GRIA1, GRIA2, GRIA4, GRID2, GRIN3A, GRM8, GSN, GSTM1, GTSF1, GULP1, GZMK, H1-1, H1-5, HBB, HBD, HCN1, HDAC9, HECW1, HERC4, HGF, HINT3, HIP1, HLA-DPB1, HLA-DQB2, HLA-DRB1, HLA-DRB5, HMGB2, HOXC9, HOXD10, HPCAL4, HS3ST5, HS6ST3, HSD17B4, HSPA4L, HSPG2, HSPH1, HTR1B, HTR2C, HTR4, HUWE1, HYDIN, ICA1, IDO1, IFI27, IFI44L, IFI6, IGF2, IGF2BP1, IGFBP5, IGLL5, IGSF10, IL17RA, IL18, IL2RG, IL7, IL7R, INCA1, INPP4B, INSRR, IPO11, IQGAP3, IRX5, ISLR2, ITGA3, ITGA6, ITGA8, ITGBL1, ITK, IVNS1ABP, JHY, JPH1, KCND2, KCNH5, KCNIP1, KCNIP4, KDR, KIF11, KIF15, KIF18A, KIF20A, KIF23, KIFBP, KIT, KLK1, KLRC4-KLRK1, KNL1, KRABD3, LAMA2, LAMA4, LAMC1, LAMP1, LCK, LCP1, LEF1, LETM2, LGR5, LIFR, LIN28B, LMO3, LONRF2, LOX, LPAR1, LRBA, LRGUK, LRRC7, LRRN1, LRRTM1, LRRTM3, LRRTM4, LUM, LUZP2, LY75-CD302, LYVE1, MAB21L2, MADD, MAL, MAL2, MAP2K4, MAP3K20, MAP3K5, MAP3K7CL, MAP4, MAP7, MATN2, MC4R, MCM7, MDGA1, MEIS2, MET, MFAP4, MFAP5, MGAT4C, MGP, MGST1, MKI67, MMP12, MMP2, MMP9, MMRN1, MND1, MPZL1, MS4A14, MSR1, MTUS1, MUC15, MX2, MYCN, MYH9, MYO15A, MYOF, NAALAD2, NALCN, NAV2, NAV3, NBAS, NCAM2, NCAN, NCAPG, NCAPH, NDE1, NDRG2, NDST3, NDUFS8, NEBL, NECAB1, NECTIN3, NEFL, NEFM, NEGR1, NELL1, NES, NETO1, NETO2, NFATC2, NFIX, NHERF1, NNMT, NOL10, NOS1, NOTCH1, NOTCH3, NPAS4, NPY, NR4A2, NR4A3, NRCAM, NRN1, NT5DC3, NTNG1, NTRK1, NTRK2, NTRK3, NTSR1, NUF2, NUSAP1, NXF1, NXPH1, OAS1, OAS2, OLFM1, OLFM3, OLFML2B, OR2L8, OSBPL3, P2RX3, PACRG, PAG1, PARVA, PAX5, PCDH10, PCDH15, PCDH7, PCDH9, PCDHB15, PCDHB2, PCDHB3, PCDHB4, PCDHB5, PCDHB6, PCDHGC3, PCOLCE, PCP4, PCSK2, PCSK9, PDE10A, PDE3A, PDE4B, PDE4DIP, PDGFRA, PDLIM5, PERP, PEX5L, PGM2L1, PHF14, PHGDH, PIWIL1, PIWIL2, PKHD1, PKIB, PLA2G2A, PLA2G7, PLAGL1, PLCB2, PLCE1, PLCH2, PLD5, PLIN2, PLK1, PLK2, PLOD2, PLP1, PLPP2, PLVAP, PLXNA2, PLXNA4, PLXNC1, PMAIP1, PMP22, POF1B, POLB, POLQ, PON2, POPDC3, POSTN, POTEE, POTEG, POU4F2, PPEF1, PPFIA2, PPP2R2B, PPP2R2C, PRAME, PRDM8, PRICKLE2, PRKCB, PRMT5, PRPH, PRPH2, PRSS12, PRUNE2, PTCHD1, PTGDS, PTGFR, PTGIS, PTPN22, PTPN3, PTPN7, PTPRH, PTPRK, PTPRO, PTPRR, PTPRZ1, RAB27B, RAB34, RAB36, RAB3B, RAB3C, RAI14, RALYL, RASGRP1, RBFOX1, RCAN3, RCOR2, RDH10, RELN, RET, RGS1, RGS11, RGS9, RIMS2, RIPOR2, RLIG1, RNF213, RNF38, ROBO1, RORB, RPH3A, RSAD2, RYR2, S100A8, SACK1D, SAMD9, SAMHD1, SCD, SCN11A, SCN2A, SCN7A, SCN9A, SCUBE1, SCYL3, SDK2, SEL1L, SEMA3A, SEMA3C, SEMA3D, SEMA3E, SEMA5A, SEMA5B, SERINC2, SERPINA3, SERPINB6, SERPINE1, SETD2, SEZ6, SEZ6L, SFRP1, SFRP2, SFRP4, SGIP1, SGK3, SH3GL3, SHC3, SHOX2, SIGLEC12, SLC16A1, SLC18A1, SLC18A2, SLC1A5, SLC22A15, SLC40A1, SLC5A7, SLC6A2, SLC7A2, SLC7A5, SLCO1A2, SLCO2B1, SLIT1, SLIT2, SLITRK1, SLITRK2, SLITRK3, SLITRK6, SMARCAD1, SMC4, SNAPIN, SNCA, SNCB, SNX19, SORBS1, SORBS2, SORCS1, SOX6, SP100, SPC24, SPOCK1, SPOCK2, SPOCK3, SPON1, SPTB, SRP68, SRSF4, SSRP1, SST, ST6GAL2, ST6GALNAC5, STEAP2, STEAP4, STK26, STRA6, STXBP4, SULF1, SULF2, SV2B, SYN1, SYNE2, SYNJ1, SYT13, SYT9, TAFA1, TAFA2, TAMALIN, TARDBP, TBX3, TCIM, TCP11L2, TENM1, TES, TESPA1, TEX15, TFAP2A, TFAP2B, THBS1, THBS2, THBS4, TLN2, TMEFF1, TMEFF2, TMEM176A, TMEM255A, TMEM94, TNC, TNFAIP3, TNFRSF10B, TNR, TOP2A, TOP2B, TPM2, TRAT1, TRIM29, TRIO, TRMT44, TRPM3, TRPV2, TTC39C, TUBB4A, TULP4, TWIST1, TXK, UHRF1, UNC5D, UNKL, UPP1, USP24, USP8, VCAN, VGF, VIP, VPS13C, VPS41, VSIG4, VSNL1, VWF, WASF3, WLS, XPR1, XRCC2, ZAP70, ZC3H7B, ZC3HC1, ZEB2, ZFHX4, ZFP36L1, ZIC3, ZNF560, ZNF672, ZNF804A

Column: pone.0108818.s003.xls-PL-Gene
Genes (340): ABCA10, ABCA12, ABCA6, ABCA8, ABLIM1, ABLIM3, ACHE, ACTG2, ADCY2, ADCYAP1, ADH1B, ADRB2, AK5, AKR1C2, ALCAM, ALDH1A1, ALDOC, AMIGO2, AMPH, ANKFN1, ANO4, AOAH, ARHGAP11A, ARHGAP15, ARHGAP26, ARHGAP36, ASPM, ATP2B4, ATP8A2, AURKB, BCL6, BEND4, BIRC3, BRINP3, BRIP1, BUB1B, C14orf39, C7, CA1, CA10, CACNA1D, CACNA1G, CACNA2D3, CALB1, CALY, CAMK2A, CAPS2, CCBE1, CCDC7, CCL19, CCNB2, CD163L1, CD1E, CD27, CD52, CD69, CD96, CDC45, CDCA2, CDH12, CDH18, CDH19, CDH6, CDH7, CDK1, CDKN3, CELF2, CEND1, CENPE, CENPF, CENPU, CHD5, CHEK1, CHL1, CKAP2L, CKS2, CLMP, CMBL, CNR1, CNTN1, CNTNAP2, COL11A1, COLEC12, CPNE3, CPNE4, CPNE7, CPNE8, CREB5, CYB561, DBH, DGKB, DIRAS2, DIRAS3, DLC1, DLGAP5, DLK1, DLL3, DNAJC5G, DNER, DRD2, DTL, DUSP4, DYNC1I1, EBF1, ECEL1, ECT2, EDIL3, EFEMP1, EPB41L3, EPB41L4A, EPHA5, EPHA6, EPHA7, ERBB3, EXO1, EXOSC8, EYA4, FAM13A, FAT1, FAT4, FAXDC2, FCGR3B, FDXACB1, FGFR2, FN1, FSTL5, FYB1, GABRA3, GABRG2, GFRA3, GPR85, GRB10, GRID2, GRIN3A, GSN, GZMK, H2AC12, HBB, HBD, HCN1, HECW1, HJURP, HOXC9, HOXD10, HPCAL4, HS3ST5, HS6ST3, HTR1B, HYDIN, IGLL5, IL18, IL2RG, IL7, IL7R, INPP4B, INSRR, IQGAP3, ISLR2, ITGA3, ITGA8, ITK, JCHAIN, JHY, JPH1, KCND2, KCNIP4, KCNQ3, KIF11, KIF15, KIF18A, KIF20A, KIF23, KIF4B, KLRC4-KLRK1, KNDC1, L3MBTL4, LGI3, LGR5, LMO3, LOX, LRGUK, LRRTM3, LRRTM4, MAP1A, MAP3K5, MAP3K7CL, MAP4, MAP7, MATN2, MC4R, MDGA1, MEIS2, MFAP5, MGAT4C, MKI67, MMP12, MND1, MPZ, MTUS1, MYCN, MYO15A, NALCN, NAV3, NBAS, NCAM2, NCAN, NCAPG, NCAPH, NEBL, NECAB1, NECTIN3, NEGR1, NETO1, NFATC2, NRCAM, NT5DC3, NTRK1, NXPH1, OGN, OSBPL3, P2RX3, P2RY13, PACRG, PAG1, PAPPA, PCDH10, PCDH20, PCLAF, PCOLCE, PDE11A, PDE1C, PDE4DIP, PDGFRA, PGM2L1, PHGDH, PKIB, PLA2G2A, PLAT, PLCD4, PLK1, PLOD2, PLP1, PLXNA4, PLXNC1, PMP22, POF1B, POLQ, POU4F2, PPEF1, PPFIA2, PPP2R2B, PRDM8, PREPL, PRICKLE2, PRKCB, PRPH2, PRUNE2, PTGFR, PTGIS, PTN, PTPRH, PTPRZ1, RAB3B, RAB3C, RBFOX1, RET, RFTN2, RGS1, RGS5, RGS7, RGS9, RIMS2, RIPOR2, ROBO1, RORB, RYR2, S100B, SACK1D, SAMD9, SCN11A, SCN2A, SCN3A, SCN7A, SCN9A, SEMA3E, SERPINB6, SERPINE1, SERPINF1, SFRP1, SFRP2, SGIP1, SGO1, SHC3, SHOX2, SKA3, SLC18A1, SLC18A2, SLC24A2, SNX10, SORBS2, SORCS1, SOX6, SPC24, SPOCK2, SPOCK3, SPON1, ST6GAL2, STEAP2, STRA6, SULF1, SV2B, SYT13, SYT9, TAFA1, TCIM, TCP11L2, TEX15, TFAP2A, TFAP2B, TGFBR3, THBS4, TICRR, TMEFF2, TMEM156, TMEM255A, TMEM71, TNFAIP3, TNR, TPX2, TRPM3, TRPV2, TWIST1, UHRF1, UNC5D, UPP1, VCAN, XRCC2, ZFHX4, ZNF560, ZNF804A

Column: pone.0108818.s003.xls-L-Gene
Genes (174): ABCA12, ACHE, ACTN2, ADAD2, ADAM12, ADAMTS9, ADCYAP1, ADGRL4, ADRB2, AFF2, AKR1C2, ALDOC, AMIGO2, ANKFN1, ARHGAP36, ASPM, BEND4, BMP7, BZW2, C14orf39, C19orf53, CA1, CALB1, CCBE1, CD36, CD9, CDCA2, CDH6, CDKN3, CENPF, CHD5, CKAP2L, CLMP, CNTNAP2, CPEB1, CPM, CPNE3, CPNE4, CRABP1, CREBBP, CXCL8, DCC, DGKB, DLGAP5, DLK1, DLL3, DNAJC5G, DNER, DSCAM, DUSP1, DUSP4, EBF1, ECEL1, ELAPOR1, ELAVL2, EPB41L4A, EPB41L4B, EPHA5, ETV1, EXO1, FAT4, FAXDC2, FBP1, FCGR3B, FLNC, FSTL5, GABRA3, GCNT2, GFRA3, GNAS, GRID2, GTSF1, HS6ST3, HSPH1, HYDIN, IGF2, IGSF10, IL7, INSRR, ISLR2, KCNIP1, KIF18A, LIN28B, LMO3, LOX, LPAR1, LRGUK, LRRC7, LRRTM1, LRRTM3, LRRTM4, MAB21L2, MAL, MATN2, MDGA1, MET, MFAP4, MGP, MGST1, MMP12, MUC15, MYCN, NCAN, NDST3, NEBL, NECAB1, NEFM, NEGR1, NELL1, NOS1, NPAS4, NR4A2, NT5DC3, NTRK1, NTSR1, NXPH1, PCDHB3, PCSK9, PDE4DIP, PHGDH, PLA2G2A, PLK2, PLP1, PLXNA4, PLXNC1, PMP22, POF1B, POSTN, POTEE, POTEG, PPEF1, PPP2R2B, PRAME, PRDM8, PRMT5, PRPH2, PTGIS, RCOR2, RET, RGS9, ROBO1, RORB, RPH3A, SCN7A, SCN9A, SEMA3E, SERPINE1, SHC3, SLC16A1, SLC7A2, SLC7A5, SLCO1A2, SLITRK6, SMARCAD1, SORBS2, SOX6, SPOCK2, SPON1, STEAP2, STRA6, SULF1, TEX15, TFAP2B, THBS4, TMEFF2, TNC, TRIM29, TRPM3, TWIST1, UNC5D, USP24, VCAN, VGF, ZNF804A

Column: pone.0108818.s003.xls-Dev-Gene
Genes (103): ABCA12, ABCA8, ADAM33, ADCYAP1, ADRB2, ANKFN1, APOD, ARFGEF3, ARHGAP36, ATP8A2, C3, C7, CALB1, CALN1, CARTPT, CCBE1, CCL19, CCL21, CCN2, CCR7, CD22, CDH18, CDH19, CHL1, COL1A1, CPNE7, CRABP1, CXCL10, CXCL14, CYP3A5, DCC, DCN, DGKB, DIRAS3, DLK1, DRD2, EDIL3, EPB41L3, EPHA6, EYA1, EYA4, EYS, FBLN5, FDCSP, FOSB, GABRA3, GABRG2, GAL, GPM6B, GRIA3, GSTM1, HBB, HLA-DPB1, HLA-DRB1, IGF2, IL7, IL7R, ISLR2, ITGA8, JCHAIN, KCNH5, LGI3, LMO3, LRRC7, LUM, MFAP5, MMP12, MUC15, NCAN, NETO2, NR4A2, NTRK1, OAS1, OGN, OLFM3, PCP4, PERP, PLP1, PMP22, POF1B, POPDC3, POSTN, PRAME, PRKAR2B, PRSS12, PRUNE2, PTPRZ1, RELN, SCYL3, SEMA3C, SEMA3E, SFRP4, SLC18A2, SLCO1A2, SPON1, SPP1, ST6GALNAC5, STXBP4, SV2B, TFAP2B, TMEFF2, TSPAN3, VIP

Column: pone.0108818.s003.xls-Cor-Gene
Genes (358): ABCC4, ABLIM3, ACHE, ADRB2, AHI1, AK5, AKAP11, AKR1C1, AKR1C2, ALCAM, ALDH3A2, ALG3, AMIGO2, AMN1, AMPH, ANK3, ANKFN1, ANKFY1, ANKRA2, ANKRD13C, APBA1, AQP4, ARHGAP22, ARHGAP27, ARHGEF10L, ARHGEF7, ARMC2, ATIC, ATPAF2, ATXN1, BAZ1A, BAZ2B, BBS9, BSDC1, BTBD3, BZW2, CAB39L, CACNA2D3, CADM1, CADM3, CAMK2B, CAMK2G, CAMTA1, CAPS2, CASD1, CCDC7, CCSER2, CD163L1, CD9, CDC42, CDC45, CDK2, CDRT4, CDT1, CELF6, CENPA, CENPF, CEP44, CHD5, CHD9, CLCN6, CLEC20A, CLIP2, CLMP, CMBL, CNST, CNTNAP2, CPEB3, CPEB4, CPLANE1, CPNE9, CREBRF, CREG2, CROT, CSRNP3, CTC1, CYLD, CYTH1, DENND1B, DENND5B, DERL2, DIPK1A, DIXDC1, DLC1, DLG1, DLGAP5, DLX5, DMXL1, DNAJB2, DNAJC5G, DNER, DOP1A, DPY19L3, DPYSL3, DST, DUSP16, EBF1, EHBP1, ELAVL2, EPB41L1, EPB41L4A, EPB41L5, EPC1, EPN2, EPS15, ERC1, EXO1, EXOC4, EZH1, FAM13A, FAM219A, FAXDC2, FBL, FBXL17, FBXL2, FBXL20, FBXL3, FBXO30, FBXO42, FBXO44, FBXO9, GABBR1, GALNT7, GAP43, GDPD5, GET1, GNAI1, GNB5, GNG2, GPR85, GRID2, HCFC2, HECW1, HERC1, HID1, HOOK3, HPCAL4, HSD17B3, HYCC2, ICA1L, IGSF9, ING4, INPP1, INPP4A, INPP4B, INSRR, IPO4, IRAK1, ITFG1, JAZF1, JHY, JPH1, KAT2B, KATNAL1, KCNK10, KIF1B, KIF5A, KIFAP3, KNDC1, KXD1, LHFPL2, LIFR, LONRF2, LPAR1, LRGUK, LRRC57, LRRTM3, MACF1, MAP1LC3A, MAP2K4, MAP3K12, MAP4, MAP7, MBD5, MCF2L2, MDGA1, MED12L, MICU3, MIEF2, MPDZ, MTSS1, MTURN, MYO5A, MYO9A, NAA15, NAF1, NAPB, NAV3, NCAPD2, NCBP3, NCOA7, NCOR1, NDEL1, NDFIP1, NDRG4, NLRP1, NME4, NOLC1, NPM1, NRBP2, NRCAM, NT5C1A, NTRK1, NXPH1, OPTN, P2RX3, PAG1, PAICS, PAK3, PCOLCE, PCOLCE2, PDE4DIP, PGM2L1, PHLDB1, PIGM, PIK3R1, PINK1, PIP4P2, PJA2, PLCL1, PLXNA4, PLXNC1, PMP22, POF1B, POLR1B, POLR3D, POMGNT1, PPP1R21, PPP3CB, PRDM8, PRKACB, PRKCB, PRKCZ, PRMT2, PSD2, PTCHD1, RAB15, RAB3B, RAB5B, RABEP1, RABGAP1L, RAMP3, RAP1GAP2, RBM5, RCOR2, REEP1, REEP5, RERE, RETREG1, RGMB, RGS9, RIMS1, RNF103-CHMP3, RNF11, RNF19A, RUNDC3B, S100PBP, SAAL1, SARAF, SCG2, SCN2A, SCN3A, SCN3B, SCN7A, SCN9A, SCPEP1, SEMA3F, SEMA6D, SERINC1, SESN3, SGCD, SLC12A8, SLC16A1, SLC18A2, SLC1A5, SLC20A1, SLC26A11, SLC29A2, SLC35G1, SLC37A1, SLC41A2, SMAD3, SMARCC2, SMG6, SORBS2, SOX6, SPTAN1, SRCIN1, SRPK2, SRR, SSH2, STEAP2, STK32A, STMN2, STMN4, STX12, SULF2, SULT4A1, SYNCRIP, SYNJ1, SYNM, SYT11, TAFA1, TAOK1, TCF3, TDRD7, TEKT3, TERT, TEX15, THRA, TK1, TLN2, TMEFF2, TMEM255A, TMEM39A, TMOD1, TMOD2, TNNI3K, TOM1L2, TRIM2, TRIM55, TRIO, TRNAU1AP, TSKU, TTLL1, TTLL7, TUBB2A, TULP4, UBE2C, UBE2D4, UBR1, ULK2, URB2, USP33, VAMP2, VAT1L, VEZT, VPS13D, VPS50, WDR47, WSB1, XDH, ZBTB16, ZBTB20, ZBTB4, ZCCHC12, ZCCHC17, ZCWPW1, ZDHHC21, ZMYM1, ZMYM4, ZMYM6, ZNF287, ZNF365, ZNF483, ZNF624, ZNF776, ZYG11B

Column: pone.0108818.s004.xls-RS-PL-Gene
Caption: produced by RS-PL, for neuroblastoma, lung adenocarcinoma, and breast cancer, respectively (see Tables S2, **S3**)  Lists of chosen features and their selection probability (lung adenocarcinoma). (XLS)  Click here for additional data file
Genes (992): AADAC, AASS, ABCA12, ABCA3, ABCA4, ABCA8, ABCC6, ABI3BP, ACACB, ACADSB, ACSM3, ACSS3, ACTA2, ADAM12, ADAM28, ADAMDEC1, ADAMTS12, ADAMTS8, ADAMTSL3, ADCY9, ADGRB3, ADGRD1, ADGRF5, ADGRV1, ADH1B, ADH1C, ADM, ADORA3, ADRB1, ADRB2, ADTRP, AFF3, AGBL2, AGR2, AGR3, AGT, AHCYL2, AHNAK2, AIM2, AK9, AKR1C3, ALDH1A1, ALDH1L2, ALDH2, ALKAL2, ALOX15B, ALPK2, ANGPT1, ANGPTL1, ANKFN1, ANKRD29, ANKRD40CL, ANKRD44, ANKRD45, ANO3, APOBEC1, AQP1, AQP3, AQP4, AR, ARFGEF3, ARHGEF26, ARL14, ARL4C, ARSD, ART4, ARX, ASPA, ASPHD2, ASPM, ATOH8, ATP13A4, ATP8A1, AXIN2, B3GALT2, B3GNT6, BASP1, BCAS1, BCHE, BCL2L15, BDH2, BEAN1, BEND6, BEND7, BICD1, BIRC5, BMAL2, BMP5, BMPR1B, BMX, BPIFB1, BRIP1, BTNL9, BUB1, BUB1B, C14orf132, C16orf89, C1QB, C1QTNF7, C1orf116, C2CD4A, C4BPA, C4orf46, C5, C7, C8orf34, CA12, CA2, CA9, CAB39L, CABLES1, CACNA1D, CACNB4, CADM1, CALHM6, CAPN13, CAPN5, CAPN8, CAPSL, CASZ1, CAV1, CAV2, CAVIN2, CC2D2A, CCBE1, CCDC146, CCDC160, CCDC34, CCDC68, CCL11, CCL20, CCL8, CCN4, CCNA2, CCNB1, CCNB2, CCNE1, CCNE2, CCR1, CD109, CD14, CD44, CD69, CDA, CDC6, CDCA2, CDCA3, CDCA5, CDCP1, CDH19, CDH26, CDH3, CDK5R1, CDK6, CDKL2, CDKN2A, CDO1, CEACAM5, CEACAM7, CEACAM8, CEBPA, CENPE, CENPI, CENPK, CENPU, CENPV, CENPW, CEP126, CEP55, CFAP126, CFAP210, CFAP221, CFAP43, CFAP52, CFAP70, CFAP95, CGNL1, CHEK1, CHODL, CHRDL1, CHRM3, CIMAP3, CIMIP1, CKAP2L, CLDN10, CLDN18, CLDN2, CLDN8, CLIC5, CLK4, CLU, CLUL1, CLXN, CNKSR2, CNTN3, CNTN4, COL11A1, COL12A1, COL22A1, COL4A3, COL4A6, COL5A1, COL5A2, COL6A6, CORIN, COXFA4L3, CP, CPA3, CPAMD8, CPD, CPM, CPXM1, CPXM2, CRABP2, CRISP2, CRISPLD1, CRLF1, CRLS1, CROT, CRYM, CST1, CST4, CST6, CTHRC1, CTSB, CTSV, CXCL1, CXCL10, CXCL11, CXCL6, CXCL9, CYBRD1, CYP3A5, CYP4B1, CYP4F3, CYP4X1, CYP4Z1, CYP7B1, CYS1, CYYR1, DACH1, DAPK1, DCBLD2, DCDC2, DCUN1D5, DDIT4L, DDX3Y, DDX43, DEFB1, DENND1A, DEPDC1, DKK2, DLC1, DLGAP5, DNAH10, DNAH12, DNAH7, DNAH9, DNAI7, DNAJC12, DNAJC22, DNALI1, DOCK9, DPT, DRAM1, DSG2, DSP, DUOX2, DUSP4, DYNLRB2, E2F7, E2F8, ECRG4, EDN1, EDNRB, EFHB, EFNA2, EFS, EIF1AY, EIF5A2, ELAPOR1, ELOVL6, EMCN, EMP1, EMP2, ENAH, ENOSF1, ENPP1, ENTREP1, EPB41L5, EPHA4, EPHB1, EPHX3, EPHX4, EPS8L3, EPSTI1, EPYC, ERBB4, ERC2, ERICH3, ERO1A, ERO1B, ESPL1, ESYT3, ETS2, EXO1, EXPH5, EYA2, F12, F3, FAM133A, FAM13C, FAM171B, FAM184A, FAM216B, FAM3C, FAM3D, FAM81B, FANCI, FAT3, FAT4, FBN2, FBXO11, FBXO15, FBXO32, FCGBP, FCGR3B, FGB, FGF1, FGF14, FGF18, FGF9, FGFBP1, FGFR4, FGL1, FHL1, FHL5, FHOD3, FILIP1, FLRT3, FMO5, FNDC1, FOSL1, FOSL2, FOXA1, FOXA3, FOXP2, FOXQ1, FREM2, FRMD5, FRY, FUT9, FYB1, G6PD, GABRB3, GABRP, GALNT10, GALNT14, GALNT6, GAP43, GASK1B, GATA6, GBP1, GBP4, GBP5, GCLM, GCNT1, GCNT3, GDF10, GFRA1, GFRA3, GGH, GINS1, GJB2, GJB6, GK, GKN1, GKN2, GLCCI1, GLS, GNG4, GOLM1, GPC3, GPC6, GPD1L, GPLD1, GPM6A, GPM6B, GPNMB, GPR27, GPR82, GPR84, GPRASP1, GPX2, GPX8, GRB14, GREM1, GRIA1, GSTA1, GSTM3, GUCY1A2, GZMH, H1-2, HAS3, HELLS, HGD, HGF, HHIPL2, HILPDA, HJURP, HK2, HKDC1, HLA-DQA1, HLA-DQB1, HLA-DQB2, HLF, HMCN1, HMGB3, HMGCLL1, HMGCS2, HMMR, HMOX1, HNF4A, HNF4G, HOXC10, HSD17B2, HSD17B6, HSDL2, HSPB8, HTR2B, IBSP, ID4, IDO1, IER5L, IFI27, IFI6, IFIT2, IGFL2, IGSF10, IGSF9, IL17RD, IL1B, IL1R2, IL1RAP, IL20RB, IL31RA, IL33, IL6R, INHBA, INMT, INPP4B, IPCEF1, IRS1, IRX1, IRX2, IRX5, ISL1, ITGA11, ITGA9, ITGB8, ITGBL1, ITLN1, ITPKA, JPH1, JPH3, JPT1, KBTBD12, KCND2, KCNE3, KCNJ15, KCNJ16, KCNK17, KCNK3, KCNN4, KCNQ3, KCNRG, KDR, KIF11, KIF13A, KIF14, KIF15, KIF18B, KIF20A, KIF26B, KIF2C, KIF4A, KISS1R, KLF15, KLHDC7B, KLHL7, KLK6, KNL1, KRT14, KRT19, KRT5, KRT6A, KRT6B, KRT80, KRT81, KYNU, L1CAM, LAMB3, LAMC2, LAMP3, LCN2, LDB3, LEFTY2, LGALS1, LGALSL, LGR6, LIFR, LIMCH1, LIPG, LMO4, LONRF2, LONRF3, LOXL4, LRP2, LRP8, LRRC15, LRRC31, LRRC36, LRRK2, LRRN1, LTBP2, LY6D, LYPD1, LYPD6, LYPD6B, MACF1, MAGI1, MAGI2, MAGI3, MAK, MAMDC2, MAOA, MAOB, MAP3K8, MAP7D2, MARCKSL1, MB, MCEMP1, MCM4, MDFIC, MDK, MECOM, MELK, MELTF, MET, MFAP4, MFAP5, MFSD2A, MICU3, MMD, MMP1, MMP10, MMP12, MMP13, MMP28, MMP3, MMP7, MMRN1, MOCOS, MPPED2, MRAP2, MS4A2, MTFR2, MTHFR, MUC16, MUC20, MUC4, MUC5B, MUCL3, MX2, MXRA5, MYBL2, MYH10, MYOCD, MYRIP, NAP1L2, NCAM1, NCAPG, NCAPH, NDC80, NDNF, NEBL, NECTIN3, NEDD4L, NEDD9, NEFH, NEFL, NEIL3, NEK2, NFASC, NFIA, NGEF, NHSL1, NID2, NKX3-1, NLGN4Y, NME1, NMNAT2, NMU, NOSTRIN, NOX4, NPNT, NPTX2, NR0B2, NR2F1, NR2F2, NR3C2, NRK, NSUN7, NTN4, NTNG1, NUDT12, NUDT7, NUF2, NUSAP1, OAS1, OAS2, OAS3, OCIAD2, OCLN, ODAD4, OIP5, OLFM1, OLFML2B, OPRK1, OR51E1, OSBPL6, OSMR, OSR2, OXTR, P2RY14, PABIR2, PABPC4L, PALM3, PAQR5, PARM1, PBK, PCDH20, PCDH7, PCLO, PCP4, PCP4L1, PCSK1, PDE4D, PDE8B, PDK1, PDK4, PDPN, PDZD2, PDZK1IP1, PEBP4, PELO, PER1, PER3, PFKP, PGBD5, PGC, PGCKA1, PGM2L1, PGM5, PHACTR1, PI3, PID1, PIK3R1, PIP, PITPNM3, PKIB, PKNOX2, PKP1, PLAAT1, PLAAT4, PLAUR, PLCB4, PLCE1, PLEK2, PLEKHH2, PLEKHS1, PLPP4, PLPPR1, PLPPR4, PLXNA2, POPDC3, PPM1H, PPP1R12B, PPP1R14D, PPP1R9A, PRAME, PRDM16, PRDM5, PREX2, PRG4, PRKAA2, PRLR, PRR11, PRR15, PRSS12, PRSS23, PRTG, PSCA, PSMA5, PSMB9, PTCH1, PTGFR, PTHLH, PTPRB, PTPRG, PTPRH, PTPRR, PWWP3B, PXDN, PYGL, QPRT, QSOX1, RAB11FIP3, RAB3B, RAB3IP, RAD51AP1, RAD54L, RALGAPA2, RALGPS1, RAP1GAP, RARRES1, RASSF6, RASSF9, RBMS3, RCAN2, REEP3, REG4, REPS2, RERG, RERGL, RFX3, RGS13, RGS17, RGS20, RGS22, RGS4, RHPN2, RMDN2, RNASE1, RND1, RNF180, RNF182, RNF183, ROBO2, ROS1, RPL39L, RPS4Y1, RRM2, RSAD2, RSPH1, RSPO2, RTP4, RUNDC3B, RUNX1T1, RUNX2, RYR3, S100A2, S100A9, S100B, S100P, SACK1A, SACK1D, SAMD5, SAMD9L, SAPCD2, SATB1, SBK1, SCAND3, SCARA3, SCARA5, SCEL, SCG5, SCGB1A1, SCGB2A1, SCGB3A1, SCGB3A2, SCN1A, SCN2B, SCN4B, SCN7A, SCNN1G, SCTR, SEC14L3, SEC24A, SELENOP, SEMA6A, SEMA6D, SERPINA1, SERPINA3, SERPINB5, SERPIND1, SETBP1, SFN, SFTPD, SGO2, SGPP2, SGSM1, SHANK2, SHC3, SHCBP1, SHISA2, SIX1, SIX4, SKA2, SLC12A8, SLC15A2, SLC16A1, SLC16A9, SLC18A2, SLC22A3, SLC24A2, SLC25A27, SLC25A29, SLC26A9, SLC27A2, SLC28A3, SLC34A2, SLC35D3, SLC41A2, SLC44A4, SLC44A5, SLC47A1, SLC4A11, SLC5A1, SLC60A1, SLC6A1, SLC6A14, SLC6A8, SLC7A11, SLCO1B3, SLITRK6, SLPI, SMAD9, SMPDL3A, SNTN, SNX30, SORBS2, SOX17, SOX2, SOX5, SOX6, SPAG4, SPAG5, SPAG9, SPARCL1, SPATA18, SPATA6, SPATA6L, SPC25, SPINK13, SPMIP6, SPOCK1, SPP2, SPRED1, SPRR1A, SPRR1B, SRD5A1, SRD5A3, SRPX2, ST3GAL6, ST8SIA4, STEAP1, STEAP4, STIL, STK33, STOX2, STRIP2, STYK1, SULF1, SULF2, SUSD2, SYNE1, SYNGR3, SYNPO2, TAPT1, TBX15, TBX5, TCF21, TCN1, TCP11L2, TENM4, TEX9, TFAP2A, TFAP2B, TFCP2L1, TFEC, TFF1, TFF2, TFF3, TFPI, TGFA, TGFBR3, THBS2, THRB, THSD4, THSD7B, TIMP1, TK1, TLCD4, TM4SF4, TMED6, TMEM108, TMEM125, TMEM130, TMEM139, TMEM150C, TMEM158, TMEM163, TMEM170B, TMEM178A, TMEM237, TMEM243, TMEM45A, TMEM45B, TMPRSS11E, TMPRSS2, TMPRSS3, TMPRSS4, TMT1B, TNFRSF21, TNFSF11, TNFSF15, TNNC1, TOP2A, TPBG, TPPP3, TRHDE, TRIM16, TRIM29, TRIM59, TRIP11, TRIP13, TRNP1, TRPM8, TSPAN1, TSPAN12, TSPAN7, TTC9, TTK, TUB, TUBB2A, TWIST1, TXNL1, TYMS, TYRP1, UBE2C, UBE2I, UBE2QL1, UBE2T, UGT8, UHRF1, ULBP2, UNC13B, UNC5CL, USP13, USP44, VAPA, VAV3, VIL1, VNN1, VSIG1, VSIG2, VTCN1, VWDE, WARS1, WASF3, WDR17, WFDC2, WFDC3, WIF1, XG, XK, XKR4, ZBTB16, ZBTB20, ZG16B, ZIC1, ZIC2, ZMAT1, ZMYND12, ZNF280B, ZNF385B, ZNF540, ZNF682, ZNF704, ZNF711, ZNRF3
